Gene lists read by software from the paper's tables and supplementary files (Rummagene). Names were converted to human gene symbols, whatever the organism studied; row order is not kept.

Genes (233): ADAP1 ADGRF1 ADGRG1 AGR2 ALS2CL ANKRD22 ANKRD44 ANXA3 ANXA9 AP1M1 AP1M2 AP1S2 ARHGEF16 ARHGEF5 ARRDC1 ATP2C2 ATP8B1 B3GNT3 BAIAP2L1 BICDL2 BSPRY C19orf33 C1orf116 C1orf210 C2orf15 C6orf132 CAMSAP3 CBLC CCDC88A CD46 CDC50B CDH1 CDH3 CDS1 CEP85L CGN CHMP4C CLDN3 CLDN4 CLDN7 CMTM4 CNKSR1 CNNM4 COBL CRACDL CRB3 CRYBG2 CXCL16 CYB561 DDR1 DSC2 DSG2 DSP EFNA1 EHF ELF3 ELMO3 ENPP5 EPB41L1 EPB41L4B EPCAM EPHA1 EPN3 EPS8L1 EPS8L2 ERBB2 ERBB3 ESRP1 ESRP2 EVPL EXPH5 F11R F2RL1 FA2H FAM110C FAM216A FBXO43 FGFBP1 FHDC1 FOXA1 FRK FUT1 FXYD3 GALNT3 GJB3 GOLT1A GRB7 GRHL1 GRHL2 GRHL3 GRTP1 GSTO2 HDHD3 HOOK2 IFFO1 IGSF9 IRF6 ITGB4 ITGB6 ITPKC JUP KCNK1 KDF1 KIAA1671 KLC3 KLF5 KRT19 KRT7 KRTCAP3 LAD1 LAMA5 LAMC2 LCN2 LIPH LLGL2 LRRC1 LSR LYPD3 MAL2 MANSC1 MAP7 MAPK13 MARVELD2 MARVELD3 MISP MPP7 MPZL2 MST1R MUC1 MYH14 MYO5B MYO5C MYO6 NECTIN4 NHSL3 NXPE3 OVOL1 OVOL2 P2RY2 PAK6 PATJ PDXP PERP PKP3 PLEKHA6 PLEKHA7 PLEKHG3 PLEKHG6 PLPP2 PLS1 PPL PPP1R13L PRKCZ PROM2 PRR15 PRR15L PRRG2 PRRG4 PRSS22 PRSS8 PTPN3 PWWP2B RAB17 RAB20 RAB25 RASEF RBM47 RECK RHOD RHPN2 RNF39 S100A14 S100A16 S100P SACK1B SACK1F SACK1H SACS SCEL SCNN1A SDC4 SEPTIN6 SERINC2 SERPINB5 SFN SH2B3 SH2D3A SH3YL1 SHROOM3 SLC12A8 SLC35B4 SLC44A3 SLC52A3 SLPI SMPDL3B SPINT1 SPINT2 SSH3 ST14 ST3GAL2 STAP2 STARD10 STARD9 STEAP4 STX19 STYK1 SULT2B1 SYNE4 TACSTD2 TC2N TCF4 TINAGL1 TJP3 TMC4 TMC5 TMEM125 TMEM184A TMEM45B TMEM54 TMPRSS4 TNK1 TPD52L1 TSPAN1 TSPAN15 TTC39A USP43 VGLL1 VWA1 WIPF1 WWC1 ZEB1 ZEB2 ZNF165
Column: pcbi.1005911.s007.xlsx-Sheet_1-Supporting_Table_2
Caption: measurements from CCLE, resulting in 239 transcripts—215 positively and 24 negatively coupled (Fig 5A, **S2 Table**)  EMT signature of 239 transcripts with 215 positively and 24 negatively coupled transcripts.(XLSX)  Click here for additional data file

Paper: PMC5766255
